Paper: PMC8713270
Source: Rummagene, which extracts columns of genes from supplementary tables. Genes are given as human symbols even where the study used another organism, and not in the table's order.

Column: Supp_TableS1.docx-0-Target
Caption: assess the differences in clinical tolerability between mipomersen and 12 subsequent ASO development compounds (**Supplementary Table S1**)  Supplemental data
Genes (11): ANGPTL3 APOB APOC3 CRP DGAT2 F11 FGFR4 GCGR NR3C1 PTPN1 TTR
